Gene lists read by software from the paper's tables and supplementary files (Rummagene). Names were converted to human gene symbols, whatever the organism studied; row order is not kept.

Genes (9): CAT, FBN2, GAA, GCA, GGT1, ITGA2B, QPCT, TBX1, TSHZ1
Column: 1471-2164-14-202.nxml--Unnamed_6; 1471-2164-14-202.pdf-12-Unnamed_6
Caption: The genome size was 678,580 bp with a G+C content of **4**  Genes identified in the perennial ryegrass mitochondrial genomeGTTGTCGCATTGTTCGTGCAATTTCATGAATGGGCTTGACCAGTA

Paper: PMC3664089
